Paper: PMC3247647
Gene lists read by software from the paper's tables and supplementary files (Rummagene). Names were converted to human gene symbols, whatever the organism studied; row order is not kept.

Column: v1.xml-Table_1-Gene
Genes (17): AKR1C1, AKR1C2, AKR1C3, AKR1C4, CYP2A13, CYP2A6, CYP2B6, CYP2C8, CYP2E1, CYP3A4, CYP3A5, HSD11B1, LOX, PTGS1, PTGS2, UGT2A3, UGT2B10
